Paper: PMC4735628
Gene lists read by software from the paper's tables and supplementary files (Rummagene). Names were converted to human gene symbols, whatever the organism studied; row order is not kept.

Column: mmc1.docx-6-Upregulated_in_Dox_tumors
Caption: Supplementary Table S1. Clinicopathological characteristics corresponding to the human breast tumors used to prepare the tissue microarray.Supplementary Table S2. Characteristics of all the breast cancer cell lines used.Supplementary Table S3. List of the genes with the highest positive correlation to AMOTL1 transcript levels from which was created an AMOTL1 transcriptional signature used to perform an unsupervised analysis and pathway enrichment study using all Gene Ontology (GO) terms.Supplementary Table S4. Results from the unsupervised analysis and pathway enrichment study using AMOTL1 transcriptional signature for all Gene Ontology (GO) terms. Dataset E-MTAB-365 and GSE21653.Supplementary Table S5. Results from the unsupervised analysis and pathway enrichment study using AMOTL1 transcriptional signature for all Gene Ontology (GO) terms. Dataset GSE64857 (colon carcinoma) and GSE63885 (ovarian cancer).Supplementary Table S6. List of the differentially expressed genes between xenografted tumors that overexpressed (Dox+) or not (Dox-) AMOTL1. Cut-off was set at 2 fold for upregulated genes and at 0.8 fold for downregulated genes. Tumor RNAs were extracted with the miniRNeasy kit (Qiagen) and analysed on Affimetryx U133 plus 2 array
Genes (94): ADAMTS1, ADAT2, ADCK5, AFG1L, AIPL1, AMOTL1, BSN, CACFD1, CAPN5, CCDC117, CD40, CELSR1, CFAP43, CFD, CNTFR, CPA6, CSPP1, CYP26A1, CYRIB, DCN, DEGS1, DNAJC24, DNMBP, ERAS, FZD6, GALNT16, GLRA3, HSD17B11, IFNA8, IL5RA, ITGA2, JCHAIN, KPTN, LUZP2, MAEL, MRPS17, MTDH, NAV2, NBEA, NEK6, OR1D5, OR56A5, OR5P2, OR6N1, OSM, P2RX2, PAM, PDIA5, PIEZO1, PLCB1, POMK, PTPRJ, RARS2, RASSF10, RLN2, RMDN1, RNF139, RNF144A, SCARB2, SESN3, SH3BGR, SLC20A2, SLC39A11, SLC6A14, SLC7A5, SLFN11, SMPDL3A, SNX14, SPATA24, SPATA25, SPIB, STARD5, TMEM68, TMOD1, TMPRSS11E, TNFRSF21, TNFSF8, TPCN2, TSPY1, TSPY3, TSPY4, UGT2B10, UGT2B11, UNC5A, VCX, VIRMA, WNT8A, XYLT1, YTHDC1, ZFAND1, ZIM3, ZNF415, ZNF763, ZNF844
